Paper: PMC6210987
Gene lists read by software from the paper's tables and supplementary files (Rummagene). Names were converted to human gene symbols, whatever the organism studied; row order is not kept.

Column: genes-09-00512-s001.xls-Sheet0-Molecules
Caption: Click here for additional data file
Genes (17): RPGR, TARBP1, DISC1, BMX, SAG, IGSF1, IFNAR2, RAB17, FEZ1, SLC2A5, SLC46A1, DHX36, SI, SCNN1D, MGA, PTPN2, ABCA12
